Paper: PMC7860527
Source: Rummagene, which extracts columns of genes from supplementary tables. Genes are given as human symbols even where the study used another organism, and not in the table's order.

Column: IID3-9-196.nxml--Gene_symbol
Caption: Univariate analysis identified 23 prognosis‐related lipid metabolism genes (Table **1**)  Characteristics of prognostic‐associated lipid metabolism‐related DEGs in HNSCCACACBACAT1ACSM3ARSICAV1CYP27B1CYP2D6DGKGDHCR7GLALGALS1LIPELPIN1PHYHPIP5K1BPLA2G2DPNPLA7PTDSS1RDH16SMSSQLETRIB3TXNRD1
Genes (23): PLA2G2D, TXNRD1, CYP2D6, PNPLA7, GLA, DGKG, LPIN1, ARSI, RDH16, PHYH, TRIB3, SQLE, CYP27B1, PTDSS1, SMS, PIP5K1B, ACAT1, LIPE, ACACB, LGALS1, ACSM3, DHCR7, CAV1
